Paper: PMC4669922
Gene lists read by software from the paper's tables and supplementary files (Rummagene). Names were converted to human gene symbols, whatever the organism studied; row order is not kept.

Column: jpr-8-829.nxml--Gene
Caption: single nucleotide polymorphisms (SNPs) were chosen from human association studies published until August 2009 (**Table 1**)  Single nucleotide polymorphisms (SNPs, database number) and haplotypes in candidate pain genes with corresponding observed minor allele frequencies (MAF) used for selection of the genetic predictorsBDKRB1CARD15 = NOD2COMTFAAHGCH1IL1AIL1BIL1RNIL23RMMP2NK1RNR3C2OPRD1OPRM1TGFB1TRPA1TRPV1
Genes (16): IL1B OPRD1 TRPV1 BDKRB1 TRPA1 IL1A IL23R COMT OPRM1 FAAH GCH1 MMP2 NR3C2 TACR1 TGFB1 IL1RN
